Paper: PMC12243136
Source: Rummagene, which extracts columns of genes from supplementary tables. Genes are given as human symbols even where the study used another organism, and not in the table's order.

Column: 12964_2025_2245_MOESM1_ESM.pdf-4-Unnamed_4
Genes (17): CDSN, EBP, GJB1, HM13, HOXA5, IGSF3, ITM2B, JAGN1, KIFC3, LNPK, MTG2, OS9, PSMB6, PSMB7, RING1, UBL4A, UBR1
